Gene lists read by software from the paper's tables and supplementary files (Rummagene). Names were converted to human gene symbols, whatever the organism studied; row order is not kept.

Genes (1118): PFKFB2, GPAT3, NOSIP, FLI1, ESPNL, FANCD2, XPR1, CDKN3, SLC7A6OS, TLR4, SPPL3, SCAF8, SLC38A8, ANAPC4, EMC4, HAUS8, SLCO4A1, EFTUD2, ZNF197, ECT2, PREPL, OSBPL2, COX4I1, CENPM, LGALS1, SFTPC, TOB2, PNCK, HES6, ZNF185, FRZB, TMED1, IGDCC4, MICB, SACK1F, SLC49A3, VASH1, TSR2, DCTPP1, ZC3H12B, TFCP2, GCH1, HYCC1, FAHD2B, RHOBTB3, DNAH14, PI4K2A, SAP130, NKX3-2, IL17D, SERINC2, HSPA2, DCBLD1, KCTD18, SETDB2, OGDH, ENTHD1, SLC35A2, AGTR1, MCM3, MTHFS, SUSD1, ZHX2, BNIP3L, ZNF653, ZFP69B, ATXN1, CEP78, DCT, OSTC, HDGF, EID1, RPAP2, AMACR, DEAF1, PARP4, MRPS5, AMDHD1, MCF2, TMED4, MRPL10, CIRBP, BCORL1, DEGS1, GRK2, RNASEK, PPP1R21, ZNF706, FUCA2, MORC3, MXD3, RUNX1, TTLL1, RHOC, STAU2, C1GALT1C1, TKFC, AURKAIP1, CATSPERT, PLEKHG5, ECM1, ATG16L1, COL6A3, HSD17B2, ISCA2, CDCA5, PLA2G15, NAALADL1, PPIH, KNTC1, MRPL23, RAD17, MANBA, OCIAD2, SETD3, SLC39A6, PCNT, DIAPH3, HAUS7, GIMAP2, DIAPH1, CDC25B, ACSF2, NPFFR2, NEFM, FXYD6, PDGFRL, IGSF8, PHIP, NCALD, TNFRSF12A, DNAJC10, CDC42, SRGN, CTSL, RRM1, SPATA20, PTPRK, ITGB7, ORC6, NUSAP1, MARCKSL1, TBC1D20, ZDHHC23, HSD17B12, PNP, DMAC2L, RRAGB, HS3ST3A1, DYNC2I2, PSMG2, TMEM71, RNF144A, MASTL, TMEM64, FST, DBNDD2, TMEM50A, LYRM4, SLC25A5, KCTD21, PDE6C, SPHK1, MAT2A, SGTA, ARL5A, GDE1, NTN4, SREK1IP1, PNLIPRP3, H4C3, TUBG1, SPC24, CST3, DCUN1D1, TBX19, ZNF22, SLC16A10, GMPPA, AK5, RDH13, MRPS12, PDE9A, DVL2, MYLK, RBL1, INTS9, PLAT, MAP4K5, PCMTD2, MAP3K5, KIRREL1, TOPBP1, CDC20, STAM2, NMB, PMM1, BUB1B, NKTR, ZNF395, AGFG1, CLEC2B, PPM1B, COPG2, SOCS5, RHOB, NAP1L1, EBP, H2AC17, MCRIP2, NOX4, UST, CMKLR2, NSUN3, BOP1, ITFG2, CBX6, PSRC1, NACA, ZNF518A, TNC, CYTH1, ASF1B, FAM177A1, EIF4G1, PRPF31, SQSTM1, STK32A, DPH5, TACC2, UBAP1, NHERF1, TMOD2, ALDH1L2, TRUB2, HMMR, RPL22, MYO19, EEA1, FSTL1, MPDU1, RAB18, ZWINT, PRKCSH, GPX7, PLEKHA1, PARP1, MSC, GINS2, HNRNPC, PRDX5, ZNF334, SH2B3, GSE1, DNAJC3, NDUFB5, MYBL1, GCC1, USPL1, MAP7D3, UBE2D4, BCL2L12, VWA5A, ANKMY2, WARS2, OMG, DELE1, B3GAT3, S100A3, STXBP1, ACTG2, ALOX5AP, TRIP13, ARMC10, MLST8, WHR1, PNMA3, DIDO1, KIF20B, HACD2, TOP2A, NACC2, HNRNPA0, PCLAF, CD151, PRKCZ, KATNAL2, BUB1, DDRGK1, SNX6, EMILIN2, TMEM237, TMEM182, NME5, CAPS, TMEM128, PDK3, LRR1, PKMYT1, SETMAR, SNRPA1, CHMP4A, ZFYVE26, CYRIB, ACO2, SYNE2, VDR, TMED3, MTMR4, BAG6, TSC22D3, PANX2, UQCRH, CDK1, PDCD2L, SMAD7, METTL5, UBE2C, ARNT2, NBPF3, NCOA7, MBOAT2, GMPR2, VPS41, ZNF549, PITPNM1, COL5A3, B2M, ATAD3A, AGA, PTPRJ, FRYL, BLVRB, UNC119, EEF2K, AZIN2, BTG1, CDCA3, PON3, MMP23B, PLK1, MXI1, PSME2, LPP, CTU2, SLC46A1, NRP2, TBCE, IFT20, KIF1A, TMEM107, SLC25A22, SLC35F2, HEYL, MKRN3, TOMM34, PDIA5, STIL, MAP7D1, USP51, MAP2K5, DUS3L, RCN3, EEIG1, RALB, PSTK, CABYR, PLEKHM2, TTK, CENPF, PTPN13, POLQ, ANGPTL2, RAD54L, SRPX, KREMEN1, ANLN, IFT22, OXSR1, HLA-B, DDIT4L, SURF4, SLC25A39, DDX25, MDGA1, UBR4, FASTKD5, TIMELESS, NAXE, NXPE3, FHL1, PEA15, LIG1, TMED2, TGIF1, VPS26A, PCIF1, MAX, PSMC3IP, COL5A1, RPAIN, DNMT1, DUSP5, TRIB1, GADD45B, THY1, CSTB, CEP192, ARCN1, UXT, ZWILCH, BTBD7, MRPL17, IL18R1, SHE, CCNA2, TMEM220, SERTAD1, RPL12, TPRKB, CHSY1, DNASE2, CDT1, DHRS11, GPATCH4, MAP3K1, MRPS7, EOMES, STX16, ZUP1, TMSB15A, CAP1, MAP2K3, GNAI1, CXCL12, GPX3, TEX11, PEX5L, H3C7, MRPL46, CKS1B, ACTN4, TUFT1, MED8, TMEM106B, GIN1, SPPL2A, STEAP2, THOC3, LSM11, GRB14, ANKIB1, COX7A2L, MPHOSPH6, PINK1, RRP15, ARL4C, CDK19, FTO, TIMM22, NR4A2, CRELD1, CACYBP, BET1, PRTFDC1, ZBTB39, GEMIN4, DONSON, TMEM175, RASSF2, ATE1, RMDN3, HAS2, TMEM80, SPRED1, PIN1, COL12A1, UCN2, GMEB2, SSR2, EML1, ACY1, AAAS, NCS1, DBP, HSCB, HSPE1, RAP2A, CDKN2D, NCKAP5L, TSPAN5, ZSCAN26, TENT5A, SNAP25, PHRF1, NCAPG2, STEAP1, FKBP5, SPAG5, BCL2L2, RPRD2, HMOX1, GNPDA2, RACGAP1, OSTM1, EXO1, PFN1, CIMAP1D, TK1, PIGX, RGS12, GBP3, ATP6AP2, CCDC77, ADGRE5, CTNNB1, STAM, LPXN, SERGEF, GET1, E2F2, MCM10, SDCBP, KCNIP3, PDZD4, FEZ1, HPS5, BRD10, ATP6V1F, TNIK, PMVK, IL33R, RPL9, TMEM168, ZNF384, TJP1, FYN, ZNF32, PREB, FLYWCH2, TUBB4B, PLEKHH1, APOBEC3G, BAIAP2L2, CHCHD4, C1QTNF5, NPTX1, ARHGDIB, DHPS, NEIL3, ZFYVE27, RRBP1, LAGE3, UBA3, PLK4, HJURP, DPP8, GLIPR1, SNRNP27, ARL6IP1, YPEL5, ALG11, ASPM, MCUB, SLC2A3, ID2, DPY19L3, PRMT1, ATP6V0A4, RTN2, MMP3, TMEM109, ZSCAN18, STX11, METAP1, CENPO, YIPF1, TRAPPC6A, CRISPLD1, POLR2B, FOSB, IER5, RPL10A, DOCK10, ARHGDIA, NPAT, PRDM1, PIGC, MYADM, CENPI, ID1, DOCK3, HINFP, CASQ2, MRPL40, MTHFD2L, FOS, REV1, ELAC2, LMF2, BMI1, RPL22L1, FBN2, ATP6V0B, CCNQ, NOL7, PHF19, BLOC1S6, ZNF583, AP1B1, RPL19, GOLT1A, SLC25A19, SLC35F5, RAD21, LHPP, FSD1, SLC24A5, USP53, DUSP28, BLM, NUDT7, EMG1, ID3, DDX10, DSN1, GGNBP2, CCL28, HEPH, KCNJ13, RNF13, CD68, DHX8, MC1R, GBA1, N4BP1, CLTB, DHRS1, NFKB1, MAD2L1, GOLGA3, LCP1, ARSA, TACC3, TPX2, ABI2, TM9SF2, DDX39A, MED7, KIF11, SEC24D, NSUN4, SMTN, GPAT2, PIMREG, HECTD3, NME1, NES, SV2A, PTBP2, AFF4, NMRK2, CCDC90B, ITPKA, ALG8, GNL2, EMC6, ATP1B3, CACNA2D4, TIMM44, RPL17, TIMM10, CLN3, MFSD1, TMBIM1, PPA2, AUTS2, SMARCB1, ACBD6, LAMP1, ST7L, GSTO2, TUBB6, ZNF23, DEPDC1B, CHST7, NLGN1, RNF135, SEC11C, PDGFRB, MED12, POLE, ZNF24, HAUS1, FAM171A1, PSMC4, CPA2, HDLBP, UGCG, IKZF2, BUB3, RNASEH2C, MOB3C, ADHFE1, H2AX, VWF, CRYAB, PARP8, BIRC5, TSPAN4, FOXO3, RPL3, IGF2BP2, NTAQ1, SRSF6, NT5M, CARD8, ABCB9, TRAPPC4, KRTCAP2, C2CD2, CLEC2L, ITPRIP, PCDH10, POLR3K, ATP13A1, FZD2, SPG11, TYMP, BLOC1S4, ZNF667, TAC1, CUL5, RBM23, CMAS, NDN, TAPT1, CDK11B, GINS3, RBM15B, DNER, CAPRIN1, PRIM2, UBA7, ARHGEF17, TMEM63A, RPS23, HSPA4L, NUP85, ADRA1B, CMC1, ZNF280A, CLDN20, ZNF254, GUCY1B1, GFM1, TXNRD2, ZNF629, RGS17, SH3BGRL, PTPRA, KIFC1, MAP2K6, AIFM1, TINF2, DLGAP5, SLC2A8, TCIRG1, TRIM56, GRAMD4, PROS1, TRAPPC9, PRPSAP2, SPCS3, ETFDH, CDC42EP3, CCNF, CDCA8, SEMA4G, NEK3, THUMPD1, POMC, IFITM1, APOBEC3D, LRP3, PTAR1, COASY, DNAJB6, PTTG1, SLC26A6, HEXB, CCDC110, LAS1L, RSRC1, PSG4, RGS14, FBXO32, DAPK3, SMAD6, TMEM38B, MEGF6, GPC2, KLHDC3, CCT6B, SECISBP2, ANXA11, BMS1, FBRS, RPP40, SLC24A3, ZNF579, SACK1D, HPS3, ZBTB34, RAB11FIP3, FOXD1, RNFT2, RBBP6, PJA2, NCAPD3, IL20RB, RINL, RAB24, H3C10, SLC49A4, MAD2L1BP, DNAJC9, PRKAB1, RNASEH2A, RANGAP1, UCHL1, EIF3F, FANCI, PANX1, FRMD3, IREB2, COX5B, FANCE, CCDC18, ZGPAT, CLDN12, NDUFA8, PYGL, PEDS1, SUSD6, CRYL1, PDLIM7, ITPRID2, ISYNA1, LONP2, FANCG, ULBP2, GJC2, KLF10, XAB2, FEN1, NUDT11, RNF167, GTF2A1, POLD2, DHRS4L2, KPNA2, RPL39L, FKBP11, POLE2, CKB, GCA, WNT5A, KIF13B, TUBA1C, CHAMP1, ARB2A, EFEMP1, PNMA8A, CSRNP3, PAX3, DUSP4, ZNF559, CRADD, ABCC4, TROAP, KIF23, COL1A1, CKS2, EIF2S3, SLC43A3, NIPSNAP1, KIF20A, SERPINB8, PCNA, DDX20, GPAM, ZNF773, ARMC8, INTS1, IRF2BP2, CNTNAP1, CENPE, SARS2, RAB31, FAM24B, WDR77, PMEPA1, SLC39A12, SPRY1, S100A4, CD276, SCO2, EIF2S2, UNC119B, TMEM177, LAMA5, HACL1, ALDH16A1, FBXO4, CRIPT, EEF1A1, IL10RB, TRMT5, KCTD7, CNIH2, RIPK3, WIPI1, MCM5, HOXA10, SGIP1, TMEM106C, ZNF365, CENPN, GRWD1, HBEGF, SCAMP2, FKBP4, SNCB, PTP4A1, RFWD3, ZNF429, TPM1, MRPL36, FURIN, ARHGAP9, CDK14, KPNA1, CCDC88B, PRC1, EVI2B, NPRL2, SERPINE2, OSGEP, SORBS1, TMEM151A, ACOT11, FAM86B1, DCAF5, CYP2J2, PEX5, LIMA1, DNAJC25, SOX8, MYO18A, L1CAM, SLC22A5, RIOK3, FAP, F11R, KIF18A, RING1, DAPL1, PRKX, RETREG2, MTFR2, ZNF689, KCTD6, PNMA1, TFAM, POLD1, APOBEC3B, WDR18, RPS26, RPF2, PPP2R2A, KDM5A, THEM4, MORN4, ZMAT5, PDE3B, PLEKHO1, OLFM1, RAB22A, SYPL1, POC1A, TLCD5, STMN1, MRPL30, PYGO2, NOP53, PCDH20, MXRA7, SLC39A3, CAMLG, DCAF12, RNH1, ACADM, BIN3, OMA1, RAX2, FGF2, ARHGAP11B, MLEC, EPHB1, CASP4, XYLT1, AGBL5, BAZ1A, ZNF135, FAM110A, CDC45, SHC4, PGP, TATDN3, NCAPD2, FICD, ZBTB14, GNAI3, TBC1D31, VEGFA, SLC41A3, ANKRA2, VDAC3, FERMT2, MCTP1, ILKAP, FCRLA, LPGAT1, TPRG1L, NPSR1, EGFR, CCDC3, PELI1, GCC2, NDEL1, HNMT, LRPPRC, IRAK1, TMEM119, KLHL9, GCNT1, GORASP2, RNF44, ZNF469, SRP54, SGO1, SPA17, PTEN, NTMT1, ARHGEF3, HSP90AA1, EVI2A, VWCE, SLC12A2, DHX37, MCM4, TCEAL1, TTC32, HNRNPA1L2, HNRNPAB, MEGF9, DECR1, CLCN6, PROM1, POLA1, PLPP6, ATAD2, ABCA8, STT3A, DXO, CPT1A, CIAO3, CA12, NUDT3, ADGRG1, RAB10, SARAF, CDH20, SLC44A1, RGS10, SOD2, MATK, FN3KRP, CISD1, AKIRIN2, TMLHE, ACP1, TCF4, PAN2, CBR4, PCSK1N, PPEF1, BPHL, UBE2A, KLHL8, STX5, ZNF12, GPN3, PXMP4, LMNB2, SLC39A11, WDR6, ABHD4, PABPC1, RPL39, PLAAT3, BTK, VPS37B, ZDHHC20, MCCC2, RPL15, CTPS2
Column: SKI2-4-e394-s004.xlsx-SupplementaryTable3_CALM_vs_Nor-Unnamed_2

Paper: PMC11442068 (part 2 of 2)
